Paper: PMC9057104
Source: Rummagene, which extracts columns of genes from supplementary tables. Genes are given as human symbols even where the study used another organism, and not in the table's order.

Column: 6452636.f2.docx-1-Gene
Caption: Supplementary Table 1: commonly used CAF markers. Supplementary Table 2: the importance of variables in random forest model  Click here for additional data file
Genes (9): CXCR6, CXCL11, AEBP1, COL10A1, COL11A1, EPPK1, WNT7B, EDNRA, ADAMTS12
